Paper: PMC7202328
Source: Rummagene, which extracts columns of genes from supplementary tables. Genes are given as human symbols even where the study used another organism, and not in the table's order.

Column: ol-19-06-4040.nxml--Symbol
Caption: of the identified DEmRNAs. Among these, 33 DEmRNAs were significantly associated with OS time (**Table I**)  Survival-associated mRNAs differentially expressed between cisplatin-resistant and cisplatin-sensitive cell linesMT1AVGFSARM1DPP4SIRT4SH2B2PER1FKBP1BFAM117ADIRAS3STAC3MAGEH1RAB9BSLC17A9ADRA1DELOVL2DBPNR1D1HSPA2GJA1CEACAM6ID4NDST3ZNF417PHOSPHO2ARCTXNARF4RHBGEDEM1KIF26ANCAM1MED12
Genes (33): ADRA1D, ARC, ARF4, CEACAM6, DBP, DIRAS3, DPP4, EDEM1, ELOVL2, FAM117A, FKBP1B, GJA1, HSPA2, ID4, KIF26A, MAGEH1, MED12, MT1A, NCAM1, NDST3, NR1D1, PER1, PHOSPHO2, RAB9B, RHBG, SARM1, SH2B2, SIRT4, SLC17A9, STAC3, TXN, VGF, ZNF417
